Paper: PMC10212979 (part 3 of 5)
Gene lists read by software from the paper's tables and supplementary files (Rummagene). Names were converted to human gene symbols, whatever the organism studied; row order is not kept.

Column: mmc7.xlsx-Table_S5-Unnamed_0
Caption: In addition, comparison between the inflamed and non-inflamed colon epithelium samples determined 195 DEGs (**Table S6**)  Table S6. DEGs between inflamed and non-inflamed samples in single-cell transcriptomic data GSE116222, related to Figures 3 and S4
Genes (188): ACADS, ADH1C, ADIRF, AMN, ANXA1, APOL1, APOL6, AQP8, AREG, ARHGDIB, ARL14, ASS1, ATP5ME, ATP5MK, B2M, BACE2, BIRC3, C19orf33, CA1, CA2, CALM3, CARD16, CASP1, CCL20, CCNI, CD37, CD44, CD52, CD7, CD74, CD9, CEACAM5, CEACAM6, CES2, CHCHD10, CHP2, CISD3, CKB, CLCA4, CLDN23, CLDN3, CLDN4, CLEC2D, CMTM6, CORO1A, COTL1, COX5B, COX6C, CREM, CRIP1, CST3, CTSA, CXCL1, CXCR4, CYTIP, DDIT3, DMBT1, DUOX2, DUOXA2, EDN1, EGR1, ERAP2, FABP1, FABP5, FAM162A, FCGBP, FCGRT, FOS, FOSB, FXYD3, FXYD5, GBP1, GBP3, GDF15, GFUS, GPX4, GSDMD, GUCA2A, GUCA2B, HES1, HK2, HLA-B, HLA-C, HLA-DMA, HLA-DPA1, HLA-DPB1, HLA-DQA1, HLA-DQB1, HLA-DRA, HLA-DRB1, HLA-DRB5, HLA-E, HLA-F, HMGCS2, HSD17B2, HSPB1, ID3, IER3, IFI27, IFITM2, IFITM3, IRF1, ISG15, ISG20, ITLN1, KLF4, LAMTOR4, LAPTM5, LCN2, LDHA, LGALS2, LGALS3, LGALS4, LTB, LYZ, MDK, MT-ND4L, MT1E, MT1G, MT1H, MT1M, MT1X, MT2A, MUC1, MUC4, MUC5B, NAP1L1, NDUFB2, NOS2, OLFM4, PADI2, PARP14, PDZK1IP1, PHLDA2, PI3, PLA2G2A, PLAAT4, PLAC8, PNRC1, PRAP1, PSMB8, PSMB9, PSME1, PSME2, PTPRC, QTRT1, RARRES2, REG1A, REG4, RNF213, S100A4, SAA1, SAA2, SAMD9, SARAF, SELENBP1, SELENOP, SERPINA1, SFN, SLC25A37, SLC26A2, SLC40A1, SPINK1, SPINK4, SQSTM1, SRGN, STAT1, STAT3, STK4, SULT1A1, TAP1, TAPBP, TFF1, THBS1, TIMP1, TLE4, TMC5, TNFRSF12A, TNFSF10, TNIP3, TNNC2, TSC22D3, TST, TUBB4B, TXN, TYMP, UBE2L6, VIM

Column: mmc4.xlsx-Gene_modules-genes
Caption: the potential markers that may play a crucial role in promoting intestinal barrier repair (**Table S3**)  Table S3. Gene module analysis of GSE179285, related to Figures 2 and S2
Genes (815): ABCC9, ACBD3, ACKR3, ACOT9, ACSL1, ACTN1, ADA, ADAM12, ADAM8, ADAM9, ADAMTS2, ADAMTS5, ADAMTS6, ADAMTS9, ADARB1, ADCY4, ADCY7, ADM, ADPRH, AGPAT4, AIDA, AIM2, AKIRIN2, ALDH1A2, ALDH1L2, ALOX5, ALOX5AP, ALPL, ANGPT2, ANGPTL2, ANK1, ANKRD44, ANP32E, ANXA1, ANXA5, ANXA6, APBA2, APBB1IP, APH1B, APLNR, APOBEC3G, APOL1, APOL2, APOL3, APOL4, AQP9, ARHGAP15, ARHGAP23, ARHGAP24, ARHGAP25, ARHGAP29, ARHGAP9, ARHGDIB, ARHGEF3, ARHGEF6, ARID5A, ARL3, ARL4C, ARMCX2, ART3, ASCC3, ASPH, ASRGL1, ASS1, ATM, ATP10D, ATP2C1, ATRX, BACE1, BACE2, BAG2, BASP1, BATF, BBX, BCL2A1, BCL6, BGN, BHLHA15, BHLHE40, BLVRA, BMAL2, BMPR2, BTN2A2, BTN3A1, BTN3A2, C1R, C1S, C2CD4A, C3AR1, C4BPA, C4BPB, CADM1, CALCRL, CALU, CARD8, CASP10, CASP8, CATSPERB, CAV1, CBFB, CBL, CBR3, CCAR1, CCDC3, CCDC69, CCL18, CCL4, CCR1, CCR2, CD163, CD247, CD274, CD300A, CD34, CD38, CD40, CD44, CD55, CD84, CD86, CD93, CD99L2, CDC25B, CDC27, CDC50A, CDH11, CDH3, CDH5, CDK14, CDV3, CEACAM21, CEACAM4, CEBPB, CEP135, CEP19, CEP97, CFP, CHI3L1, CHI3L2, CHN1, CHRDL2, CHST11, CHST15, CHST2, CHSY1, CLCN4, CLDN1, CLEC14A, CLEC2B, CLEC4A, CLEC4D, CLEC4E, CLEC7A, CLSTN3, CMTM7, CNN2, COL18A1, COL1A2, COL4A1, COL4A2, COL5A2, COL8A1, CPEB4, CPNE5, CPXM1, CR1, CSF2RB, CSF3R, CSGALNACT1, CTHRC1, CTLA4, CTSB, CTSC, CTSH, CTSK, CXCL1, CXCL10, CXCL11, CXCL2, CXCL3, CXCL5, CXCL9, CXCR1, CXCR2, CXCR3, CXCR4, CYBB, CYLD, CYP4X1, CYP7B1, CYSLTR1, CYTH4, CYTIP, CYYR1, DAPP1, DCBLD1, DDB2, DDIT4, DERL3, DHX58, DMBT1, DNAJB9, DNAJC10, DNAJC4, DOC2B, DOCK11, DOCK2, DOCK4, DOCK8, DOCK9, DOK2, DOK3, DPY19L1, DRAM1, DRC9, DTX3L, DUOX1, DUOX2, DUOXA2, DUSP10, DUSP4, DYNC1LI1, DYSF, DZIP1L, EAF2, EBF1, EDNRA, EGFL6, EHD3, ELL2, ELMO1, ENG, ENPP2, ENTPD1, EPB41L2, EPHB1, ERG, ERLEC1, ERRFI1, ETS1, EVI2B, EXOC2, EXOC6, FADS1, FADS2, FAM110B, FAM167A, FAM167B, FAP, FAT4, FBN1, FBXO6, FBXW7, FCER1G, FCGR3A, FCGR3B, FCHSD2, FCN1, FCN3, FCRL5, FERMT2, FEZ1, FFAR2, FGFR1OP2, FGR, FIBIN, FJX1, FKBP11, FLI1, FLT1, FMNL3, FOXQ1, FPR1, FPR2, FRY, FTSJ1, FYN, FZD4, G0S2, GAB3, GABRP, GALNT2, GBP4, GBP5, GIMAP2, GIMAP4, GIMAP8, GJA4, GJA5, GLCCI1, GLIPR1, GLT1D1, GLYATL1, GMFG, GMPR, GNA15, GNB5, GNLY, GOLT1B, GPCPD1, GPR155, GPR176, GPR65, GPRC5B, GPX7, GPX8, GRHL1, GYG1, GZMB, HAPLN3, HAVCR2, HCAR3, HCK, HCLS1, HDAC7, HECW2, HEG1, HELB, HERPUD1, HHEX, HIF1A, HIP1, HIVEP2, HK3, HLA-DMA, HM13, HOXA3, HOXB2, HS3ST3A1, HSD11B1, HSPA13, ICAM1, ICOS, IDO1, IFFO1, IFFO2, IFI16, IFI30, IFITM1, IFITM2, IFITM3, IFNAR2, IFNG, IFNGR1, IGDCC4, IGFBP5, IGSF6, IKBIP, IKZF1, IKZF3, IL12RB1, IL13RA2, IL15, IL15RA, IL18R1, IL1B, IL1RN, IL21R, IL23A, IL2RA, IL2RB, IL3RA, IL6, IL6ST, IL7R, ING5, INHBA, INPP4A, INPP4B, INPP5D, IQSEC1, IRAK3, IRF1, IRF4, IRF9, ISG20, ITGAM, ITGAX, ITGB2, ITPR1, JAK1, JAK2, JAK3, JAKMIP1, JAZF1, KATNAL1, KBTBD2, KCNAB2, KCND3, KCNJ15, KCNN3, KDELR3, KIF3A, KLHL3, KLHL36, KLK10, KMO, KRT7, KSR1, KYNU, LAG3, LAMC1, LAMP3, LAP3, LATS2, LAX1, LAYN, LBH, LCN2, LCP1, LCP2, LDB2, LFNG, LGALS8, LILRB4, LIMS1, LIPG, LMAN1, LMO2, LOXL1, LOXL2, LPCAT1, LPIN1, LPL, LRP8, LRRC25, LRRC8A, LRRC8C, LRRK2, LSAMP, LTBP2, LUM, LY96, LYPD5, LYST, MACF1, MADCAM1, MAGED2, MAGEH1, MAK, MALT1, MAN1A2, MAP2K1, MAP3K12, MAP3K8, MATCAP2, MCAM, MCFD2, MCL1, MDFI, MEI1, MEOX2, MFAP2, MLKL, MMP10, MMP12, MMP14, MMP3, MMP7, MMP9, MMRN1, MMRN2, MNDA, MOSPD2, MPDZ, MPHOSPH9, MR1, MSC, MSI2, MSL3, MSN, MTDH, MTHFD2, MTMR6, MYCBP2, MYCN, MYO1F, MYO5A, MZB1, NAMPT, NBEAL2, NBN, NCF2, NCKAP1L, NCOA7, NDST2, NFE2, NFKB2, NFKBIZ, NKG7, NLRC4, NLRC5, NLRP7, NMI, NNMT, NOD2, NOS2, NOX4, NPL, NRP1, NRP2, NRROS, NUAK1, NUS1, NXPE3, OAS2, OAZ2, OLFM4, OLFML2B, ORAI2, OSBPL3, OSM, OTUB2, PACS1, PADI4, PALMD, PANX1, PAPLN, PAPSS1, PARP14, PARP8, PARP9, PARVB, PCBP3, PCDH17, PDE4B, PDGFRB, PDK1, PDLIM7, PDPN, PDZK1IP1, PECAM1, PF4, PFKFB3, PFKL, PGF, PGM3, PHF11, PHF21A, PHLDA1, PHTF1, PI3, PIK3AP1, PIK3CG, PIM2, PIP4K2A, PITPNB, PKP4, PLA1A, PLAU, PLCB1, PLCG2, PLEK, PLEKHF1, PLEKHG1, PLEKHO1, PLVAP, PLXNC1, PMEPA1, PML, PNOC, POLK, POU2AF1, PPM1K, PPP1R16B, PRDM1, PREX1, PRF1, PRKAR1A, PRKCH, PROK2, PSAT1, PSMB2, PTAFR, PTP4A3, PTPN1, PTPN12, PTPN13, PTPN7, PTPRC, PTPRE, PTPRG, PTPRM, QKI, RAB31, RAB36, RAC2, RAMP3, RAPGEF4, RASGRP1, RASGRP3, RASIP1, RASSF5, RBMS1, RBPMS, RCBTB1, RCSD1, RECQL, REG4, REL, RELT, RFTN1, RFX5, RGS18, RGS5, RHBDD1, RHOBTB1, RHOH, RHOJ, RHOQ, RILPL2, RIPK2, RND1, RNF115, RNF149, RNF24, ROBO1, ROBO4, RORA, RPL13, RPS6KA2, S100A12, S100A8, S100A9, S1PR1, S1PR4, SAA1, SAMD9L, SAMHD1, SAMSN1, SAV1, SBNO2, SDCCAG8, SDK1, SEC14L1, SEC63, SEH1L, SEL1L, SEL1L3, SELE, SELL, SELP, SELPLG, SEMA4D, SERPINA3, SERPINE1, SERPINI1, SETX, SFMBT2, SH2D3C, SH3BP5, SH3TC1, SIGLEC5, SIRPB2, SIRPG, SLA, SLAMF1, SLAMF6, SLAMF7, SLC11A1, SLC12A4, SLC15A3, SLC1A4, SLC23A2, SLC28A3, SLC29A1, SLC2A3, SLC39A6, SLC41A1, SLC6A14, SLC7A11, SLC7A5, SLCO4A1, SLFN13, SLFN5, SNCAIP, SNN, SNTB2, SNX10, SNX20, SOCS1, SOCS3, SOD2, SORCS2, SP100, SP110, SPAG4, SPARCL1, SPATS2, SPCS3, SPHK1, SPI1, SPINK4, SPNS2, SPON2, SPP1, SPPL2B, SRD5A3, SRGN, SRPX2, SSR1, ST3GAL1, ST3GAL5, ST8SIA4, STARD8, STAT1, STAT2, STAT3, STEAP4, STIM2, STK4, STMN3, STOM, STS, STX11, STX2, SULF1, SWAP70, SYT11, SYTL3, TACSTD2, TAGAP, TANK, TBC1D1, TBXAS1, TCF4, TCN1, TDO2, TESC, TG, THBD, THBS2, THEMIS2, THY1, TIE1, TIFA, TIMP1, TIMP2, TLR1, TLR2, TLR4, TLR8, TMC6, TMEM106A, TMEM154, TMEM165, TMEM184B, TMEM204, TMEM45A, TMPRSS3, TMTC1, TNFAIP1, TNFAIP3, TNFAIP8, TNFRSF9, TNFSF13B, TNIP3, TP53INP1, TPK1, TPM4, TPST2, TRAFD1, TRAM1, TRAM2, TREM1, TRERF1, TRIB2, TRIM22, TRIM5, TRPS1, TRPV2, TSC22D3, TSHR, TSHZ2, TSPAN18, TSPAN5, TSPAN9, TTC7B, TXLNB, TXNDC15, UBASH3B, UBE2E2, UBE2H, UBE2J1, UBR1, UBXN4, UGGT1, UNC13D, USO1, USP32, USP48, VCAN, VMO1, VNN2, VOPP1, VRK2, VSIG1, VWA1, VWF, WAS, WDFY2, WDR44, WIPF1, WTAP, XBP1, XRN1, ZBP1, ZC3H12A, ZDBF2, ZEB1, ZHX2, ZNF385D, ZNF521, ZNF618, ZNFX1

Column: mmc4.xlsx-Gene_modules-genes_1
Caption: the potential markers that may play a crucial role in promoting intestinal barrier repair (**Table S3**)  Table S3. Gene module analysis of GSE179285, related to Figures 2 and S2
Genes (380): ABCA2, ABCA8, ABHD11, ACAT1, ADAM22, ADAP1, ADCK2, ADCY6, ADH1C, AGBL5, AGFG2, AIFM3, AK3, AKAP7, ALAD, ANO5, AP1M2, AQP8, ARHGAP27, ARHGAP44, ARMC7, ARSG, ATP2B1, ATP2C2, ATPAF1, BAG1, BAHD1, BCAT2, BCS1L, BDH1, BECN1, BEST2, BEST4, BRPF3, BSG, BTBD1, BZW2, C15orf61, C19orf18, C1orf21, CA1, CA7, CALCOCO2, CAPN5, CC2D1A, CCNJL, CD164, CD59, CDHR1, CDK16, CDX1, CEP128, CFDP1, CFTR, CHCHD10, CHRNA1, CKB, CLDN23, CLDN3, CLDN8, CLIP2, CLMN, CLN8, CLUH, CMTM4, CNNM2, CNNM4, CNPPD1, CNTN3, COG2, COX10, COX4I1, COX5A, COX5B, COX6C, CPA6, CPM, CPNE2, CRYZL1, CS, CTDSPL, CTSA, CWH43, CYCS, DACT2, DAGLA, DCAF4, DCXR, DDAH1, DEFB1, DENND3, DGCR2, DIS3L2, DNAJA3, DNAJC11, DSCAML1, DTX4, ECH1, EDC4, EEF1G, EIF3F, EIF3K, EIF3L, ENDOD1, ENDOG, ENTREP2, EPB41L1, EPB41L4B, EPHX1, ETHE1, EXPH5, F2RL1, FAAH, FAM162A, FAM168B, FAM171A1, FASTKD1, FN3KRP, FNDC3B, FOXA1, FOXD2, FRAT2, FUCA1, FZD5, GALNT12, GDE1, GFM1, GFOD2, GGT7, GLTP, GMNN, GPR39, GSTZ1, HAVCR1, HEPACAM2, HES1, HIGD1A, HMGCL, HMGCS2, HNF1B, HNMT, HOOK1, HOXB5, HR, HSD11B2, ID3, IFT57, IGSF8, IGSF9, IMPA2, IRF6, IVD, KCNA2, KLF5, KLHL12, KLK1, KLK3, KRTCAP3, LCMT1, LDHD, LETM1, LGALS4, LIPC, LLGL2, LRPPRC, LRRN2, LSR, LYRM7, MACROD1, MACROD2, MAP7, MAPKAPK5, MARVELD2, MAZ, MBNL2, MEST, METRN, MICAL3, MIER3, MINK1, MLLT3, MLXIP, MMACHC, MMP15, MMP28, MPL, MPND, MRM1, MRPL12, MRPL14, MRPL15, MRPL21, MRPS22, MRPS25, MRPS30, MRPS5, MRPS9, MRRF, MT3, MTX2, MYO10, MYO1D, NCKIPSD, NDRG2, NDUFA10, NDUFA5, NDUFA6, NDUFAF4, NDUFB7, NDUFB8, NDUFB9, NDUFS3, NDUFV1, NEDD4L, NHSL3, NOL12, NOSIP, NR2F6, OCRL, OPLAH, OTOP2, OVOL2, OXR1, PACS2, PADI2, PAK4, PAQR5, PARS2, PCDH1, PCSK6, PDCD4, PDE6A, PDHA1, PEX11A, PGM1, PLCD1, PLCD3, PLCE1, PLEKHG3, PLXNA2, PLXNB1, PNKD, PNPLA4, POLR2F, PPARG, PPARGC1B, PPP1R1B, PPP2R1A, PRADC1, PRDX6, PROC, PTGDR, PTP4A1, PTPN21, PVR, PWP2, PWWP2B, PYY, RAB11FIP1, RAB40B, RAPGEFL1, RIMKLA, RMND5A, RNASE1, RNF145, RPIA, RPL15, RPL31, RPP25, RPS3A, RPS6, RPS6KA6, RUSC1, SACK1F, SAMD13, SATB2, SCAP, SCN9A, SELENBP1, SEMA4G, SEMA5A, SERINC2, SERINC5, SETD3, SFXN4, SGK2, SH2B1, SH3BGRL2, SHD, SHROOM1, SIAE, SIRT3, SIRT5, SLC16A9, SLC25A10, SLC25A23, SLC25A26, SLC26A2, SLC26A6, SLC29A2, SLC30A10, SLC35F2, SLC44A1, SLC44A3, SLC4A4, SLC67A2, SLC9A2, SMPDL3B, SNX7, SPATA2, SPIB, SPINK2, SPIRE2, SPPL3, SPR, SSH3, SSU72, STAP2, STARD10, STARD7, STK38, STX3, SUCLG2, SUDS3, SYT17, SYTL2, SYTL4, TCEA3, TEX264, THG1L, THNSL1, THRB, TLCD1, TLE2, TLN2, TMEM127, TMEM129, TMEM141, TMEM168, TMEM171, TMEM44, TMEM59, TMEM63B, TMT1A, TOP1MT, TP53I11, TRABD2A, TRAPPC6A, TRPM4, TRPM6, TSEN34, TST, TTPA, TUSC1, TYSND1, UGDH, UGP2, UNC5B, UQCC1, UQCR11, UQCRC1, UQCRH, USP19, USP7, VSTM2A, VTI1B, WASL, WDSUB1, WNK2, WNK4, YBX2, ZBTB7A, ZBTB7C, ZDHHC23, ZDHHC7, ZFP41, ZNF320, ZNF326, ZNF613, ZNF704

Column: mmc4.xlsx-Gene_modules-genes_2
Caption: the potential markers that may play a crucial role in promoting intestinal barrier repair (**Table S3**)  Table S3. Gene module analysis of GSE179285, related to Figures 2 and S2
Genes (164): ABCD3, ACAA1, ACADS, ACOT11, ACOT8, ACOX1, ACSF2, AFG3L2, AKAP1, ALDH18A1, ALDH5A1, ANKH, ANKMY2, ANKRD9, APLP2, ARHGEF16, ARHGEF9, ATG4B, ATG4D, B3GNT8, BAIAP3, BKGD, BLCAP, BTBD2, C6orf136, CAMK2N1, CBLC, CDHR5, CDK20, CDKN2B, CDS1, CES2, CFLAR, CHAD, CHKA, CMBL, CNTFR, CPT1A, CRYBA2, CYP2R1, ECI1, EDN3, ELMO3, ENTPD5, ERBB2, ESRRA, ETFA, ETFDH, FAHD1, FAM161B, FDX1, FGFR3, FMO5, GBA2, GIT1, GJB1, GNA11, GPBP1L1, GRAMD4, GRTP1, GTF3C2, GUCA2B, HADH, HECTD3, HSD17B2, HSDL2, IDH3B, IGF2BP2, IGSF3, IL5RA, IP6K2, IQSEC2, IRF2BP2, ITPKA, KBTBD11, KIF26B, LTK, MAOA, MARVELD3, MAST2, MAVS, MBOAT7, MDH2, MED9, MEP1A, MGAT4B, MNX1, MT1E, MT1F, MT1G, MT1H, MT1M, MTCH2, MYL5, MYO1A, NAPEPLD, NEURL4, NHERF4, OAF, P4HTM, PARP16, PCBD2, PDSS1, PGAP3, PHLPP2, PLEKHG6, PLEKHJ1, PMM1, POLR2H, POMT1, PRKCSH, PTPRF, PXMP2, RAB40C, RAVER2, RETSAT, RPP14, SCAF4, SLC16A5, SLC19A3, SLC22A23, SLC22A5, SLC25A4, SLC35D2, SLC9A1, SORBS3, SPG7, SPINT1, SYNE1, TACO1, TEF, TMC4, TMCO1, TMEM14B, TMEM14C, TMEM177, TNNC2, TPRG1L, TRAF4, TSEN54, TTC19, TTC38, TUBAL3, TXN2, UBE2Q1, UCK2, USH1C, VDR, VIPR1, WDTC1, WSCD1, ZFP3, ZNF219, ZNF395, ZNF57, ZNF576, ZNF600, ZNF629, ZNF696, ZNF768, ZNF789, ZNF91, ZNRF3, ZSWIM3

Column: mmc4.xlsx-Gene_modules-genes_3
Caption: the potential markers that may play a crucial role in promoting intestinal barrier repair (**Table S3**)  Table S3. Gene module analysis of GSE179285, related to Figures 2 and S2
Genes (79): A1CF, ABAT, ACOX2, ADD3, AMN, APPL1, ASB13, ASH2L, BAIAP2L2, C9orf40, CAPN13, CATSPER2, CDK18, CENPV, CHDH, CHPT1, CRLS1, CYP2J2, CYP2S1, CYP4F12, DEPDC7, DHRS1, ECHDC2, EIF4EBP2, EPHX2, EPN1, FAF1, FAH, GATA6, GNG4, GOLT1A, GPX4, HACL2, HADHA, HADHB, HSD17B11, IL17RB, KIF1C, LPCAT3, MIEF1, NGEF, NIT1, NR5A2, NUDT9, OGG1, OSBP, PCK1, PDK2, PEAR1, PGRMC1, PKDCC, PPP2R2D, QPRT, REPS1, RNF128, ROGDI, RRAS2, RTKN, SEPHS2, SLC25A36, SLC25A5, SLC27A4, SLC35G1, SLC36A1, SLC39A5, SNX5, SSTR1, STRADB, SULT1A1, SULT1A2, TERF2, THSD4, TMEM98, TOM1L1, TTR, UCKL1, VIL1, VSIG10, ZNF358

Column: mmc4.xlsx-Gene_modules-genes_4
Caption: the potential markers that may play a crucial role in promoting intestinal barrier repair (**Table S3**)  Table S3. Gene module analysis of GSE179285, related to Figures 2 and S2
Genes (61): ADAR, ALDOB, APOL6, ATP6V1B2, B2M, BIRC3, BTN3A3, C2, CARD6, CASP1, CASP4, CASP5, CD82, CFB, CFI, CIITA, CLDN2, CXCL6, DEGS1, ELOVL5, EPSTI1, ETV7, FNDC3A, FUT8, GBP2, GRK5, IFI44, IFI6, IFIH1, IFIT2, IFIT3, IFIT5, KLF7, LMO4, LPGAT1, LY6E, LYN, MX1, OSBPL8, PLEKHS1, PSMB9, RAB8B, REG1A, REG1B, REG3A, RNF213, SEC24A, SEC24D, SLC25A37, SLC6A20, SLC6A6, ST3GAL2, TAP2, TGM2, TK2, TTYH3, UBE2L6, USP18, VAMP5, VNN1, XAF1

Column: mmc4.xlsx-Top30-The_top_30_hub_genes_by_connectivity_in_the_M1_M2_M3_M4_and_M5_modules_in_GSE179285
Caption: the potential markers that may play a crucial role in promoting intestinal barrier repair (**Table S3**)  Table S3. Gene module analysis of GSE179285, related to Figures 2 and S2
Genes (30): ACAT1, AIFM3, AQP8, CWH43, ETHE1, EXPH5, FAM162A, FOXA1, GALNT12, HSD11B2, IMPA2, LLGL2, MYO1D, PADI2, PDE6A, PLCD1, PLCD3, PLCE1, PPARG, PWWP2B, SAMD13, SELENBP1, SH3BGRL2, SLC26A2, SLC4A4, SPR, TCEA3, TRPM4, TST, UGP2

Column: mmc4.xlsx-Top30-Unnamed_3
Caption: the potential markers that may play a crucial role in promoting intestinal barrier repair (**Table S3**)  Table S3. Gene module analysis of GSE179285, related to Figures 2 and S2
Genes (30): ABCD3, ACADS, ACOT8, ACOX1, ACSF2, AFG3L2, C6orf136, CAMK2N1, CMBL, ENTPD5, ESRRA, HSD17B2, ITPKA, MAOA, MARVELD3, MAST2, MGAT4B, NHERF4, PHLPP2, PLEKHJ1, PMM1, PTPRF, PXMP2, RAVER2, SLC22A23, SLC22A5, TNNC2, TPRG1L, TUBAL3, VIPR1

Column: mmc4.xlsx-Top30-Unnamed_6
Caption: the potential markers that may play a crucial role in promoting intestinal barrier repair (**Table S3**)  Table S3. Gene module analysis of GSE179285, related to Figures 2 and S2
Genes (30): A1CF, ACOX2, ASB13, C9orf40, CHPT1, CYP2J2, DEPDC7, EIF4EBP2, EPHX2, GATA6, HADHA, HADHB, HSD17B11, LPCAT3, NGEF, PDK2, PGRMC1, RNF128, RRAS2, RTKN, SEPHS2, SLC25A36, SLC35G1, SLC39A5, STRADB, SULT1A1, SULT1A2, TMEM98, VIL1, VSIG10

Column: mmc5.xlsx-Gene_modules-genes
Caption: seen in M2, M3, and M4 which represent intestinal epithelial barrier at remission stage (**Table S4**)  Table S4. Gene module analysis of GSE75214, related to Figures 2 and S3
Genes (1497): A1CF, ABAT, ABCA2, ABCA8, ABCC9, ABCD3, ABHD11, ACAA1, ACADS, ACAT1, ACBD3, ACKR3, ACOT11, ACOT8, ACOT9, ACOX1, ACOX2, ACSF2, ACSL1, ACTN1, ADA, ADAM12, ADAM22, ADAM8, ADAM9, ADAMTS2, ADAMTS5, ADAMTS6, ADAMTS9, ADAP1, ADAR, ADARB1, ADCK2, ADCY4, ADCY6, ADCY7, ADD3, ADH1C, ADM, ADPRH, AFG3L2, AGBL5, AGFG2, AGPAT4, AIDA, AIFM3, AIM2, AK3, AKAP1, AKAP7, AKIRIN2, ALAD, ALDH18A1, ALDH1A2, ALDH1L2, ALDH5A1, ALDOB, ALOX5, ALOX5AP, ALPL, AMN, ANGPT2, ANGPTL2, ANK1, ANKH, ANKMY2, ANKRD44, ANKRD9, ANO5, ANP32E, ANXA1, ANXA5, ANXA6, AP1M2, APBA2, APBB1IP, APH1B, APLNR, APLP2, APOBEC3G, APOL1, APOL2, APOL3, APOL4, APOL6, APPL1, AQP8, AQP9, ARHGAP15, ARHGAP23, ARHGAP24, ARHGAP25, ARHGAP27, ARHGAP29, ARHGAP44, ARHGAP9, ARHGDIB, ARHGEF16, ARHGEF3, ARHGEF6, ARHGEF9, ARID5A, ARL3, ARL4C, ARMC7, ARMCX2, ARSG, ART3, ASB13, ASCC3, ASH2L, ASPH, ASRGL1, ASS1, ATG4B, ATG4D, ATM, ATP10D, ATP2B1, ATP2C1, ATP2C2, ATP6V1B2, ATPAF1, ATRX, B2M, B3GNT8, BACE1, BACE2, BAG1, BAG2, BAHD1, BAIAP2L2, BAIAP3, BASP1, BATF, BBX, BCAT2, BCL2A1, BCL6, BCS1L, BDH1, BECN1, BEST2, BEST4, BGN, BHLHA15, BHLHE40, BIRC3, BKGD, BLCAP, BLVRA, BMAL2, BMPR2, BRPF3, BSG, BTBD1, BTBD2, BTN2A2, BTN3A1, BTN3A2, BTN3A3, BZW2, C15orf61, C19orf18, C1R, C1S, C1orf21, C2, C2CD4A, C3AR1, C4BPA, C4BPB, C6orf136, C9orf40, CA1, CA7, CADM1, CALCOCO2, CALCRL, CALU, CAMK2N1, CAPN13, CAPN5, CARD6, CARD8, CASP1, CASP10, CASP4, CASP5, CASP8, CATSPER2, CATSPERB, CAV1, CBFB, CBL, CBLC, CBR3, CC2D1A, CCAR1, CCDC3, CCDC69, CCL18, CCL4, CCNJL, CCR1, CCR2, CD163, CD164, CD247, CD274, CD300A, CD34, CD38, CD40, CD44, CD55, CD59, CD82, CD84, CD86, CD93, CD99L2, CDC25B, CDC27, CDC50A, CDH11, CDH3, CDH5, CDHR1, CDHR5, CDK14, CDK16, CDK18, CDK20, CDKN2B, CDS1, CDV3, CDX1, CEACAM21, CEACAM4, CEBPB, CENPV, CEP128, CEP135, CEP19, CEP97, CES2, CFB, CFDP1, CFI, CFLAR, CFP, CFTR, CHAD, CHCHD10, CHDH, CHI3L1, CHI3L2, CHKA, CHN1, CHPT1, CHRDL2, CHRNA1, CHST11, CHST15, CHST2, CHSY1, CIITA, CKB, CLCN4, CLDN1, CLDN2, CLDN23, CLDN3, CLDN8, CLEC14A, CLEC2B, CLEC4A, CLEC4D, CLEC4E, CLEC7A, CLIP2, CLMN, CLN8, CLSTN3, CLUH, CMBL, CMTM4, CMTM7, CNN2, CNNM2, CNNM4, CNPPD1, CNTFR, CNTN3, COG2, COL18A1, COL1A2, COL4A1, COL4A2, COL5A2, COL8A1, COX10, COX4I1, COX5A, COX5B, COX6C, CPA6, CPEB4, CPM, CPNE2, CPNE5, CPT1A, CPXM1, CR1, CRLS1, CRYBA2, CRYZL1, CS, CSF2RB, CSF3R, CSGALNACT1, CTDSPL, CTHRC1, CTLA4, CTSA, CTSB, CTSC, CTSH, CTSK, CWH43, CXCL1, CXCL10, CXCL11, CXCL2, CXCL3, CXCL5, CXCL6, CXCL9, CXCR1, CXCR2, CXCR3, CXCR4, CYBB, CYCS, CYLD, CYP2J2, CYP2R1, CYP2S1, CYP4F12, CYP4X1, CYP7B1, CYSLTR1, CYTH4, CYTIP, CYYR1, DACT2, DAGLA, DAPP1, DCAF4, DCBLD1, DCXR, DDAH1, DDB2, DDIT4, DEFB1, DEGS1, DENND3, DEPDC7, DERL3, DGCR2, DHRS1, DHX58, DIS3L2, DMBT1, DNAJA3, DNAJB9, DNAJC10, DNAJC11, DNAJC4, DOC2B, DOCK11, DOCK2, DOCK4, DOCK8, DOCK9, DOK2, DOK3, DPY19L1, DRAM1, DRC9, DSCAML1, DTX3L, DTX4, DUOX1, DUOX2, DUOXA2, DUSP10, DUSP4, DYNC1LI1, DYSF, DZIP1L, EAF2, EBF1, ECH1, ECHDC2, ECI1, EDN3, EDNRA, EEF1G, EGFL6, EHD3, EIF3F, EIF3K, EIF3L, EIF4EBP2, ELL2, ELMO1, ELMO3, ELOVL5, ENDOD1, ENDOG, ENG, ENPP2, ENTPD1, ENTPD5, ENTREP2, EPB41L1, EPB41L2, EPB41L4B, EPHB1, EPHX1, EPHX2, EPN1, EPSTI1, ERBB2, ERG, ERLEC1, ERRFI1, ESRRA, ETFA, ETFDH, ETHE1, ETS1, ETV7, EVI2B, EXOC2, EXOC6, EXPH5, F2RL1, FAAH, FADS1, FADS2, FAF1, FAH, FAHD1, FAM110B, FAM161B, FAM162A, FAM167A, FAM167B, FAM168B, FAM171A1, FAP, FASTKD1, FAT4, FBN1, FBXO6, FBXW7, FCER1G, FCGR3A, FCHSD2, FCN1, FCN3, FCRL5, FDX1, FERMT2, FEZ1, FFAR2, FGFR1OP2, FGFR3, FGR, FIBIN, FJX1, FKBP11, FLI1, FLT1, FMNL3, FMO5, FN3KRP, FNDC3A, FNDC3B, FOXA1, FOXD2, FOXQ1, FPR1, FPR2, FRAT2, FRY, FTSJ1, FUCA1, FUT8, FYN, FZD4, FZD5, G0S2, GAB3, GABRP, GALNT12, GALNT2, GATA6, GBA2, GBP2, GBP4, GBP5, GDE1, GFM1, GFOD2, GGT7, GIMAP2, GIMAP4, GIMAP8, GIT1, GJA4, GJA5, GJB1, GLCCI1, GLIPR1, GLT1D1, GLTP, GLYATL1, GMFG, GMNN, GMPR, GNA11, GNA15, GNB5, GNG4, GNLY, GOLT1A, GOLT1B, GPBP1L1, GPCPD1, GPR155, GPR176, GPR39, GPR65, GPRC5B, GPX4, GPX7, GPX8, GRAMD4, GRHL1, GRK5, GRTP1, GSTZ1, GTF3C2, GUCA2B, GYG1, GZMB, HACL2, HADH, HADHA, HADHB, HAPLN3, HAVCR1, HAVCR2, HCAR3, HCK, HCLS1, HDAC7, HECTD3, HECW2, HEG1, HELB, HEPACAM2, HERPUD1, HES1, HHEX, HIF1A, HIGD1A, HIP1, HIVEP2, HK3, HLA-DMA, HM13, HMGCL, HMGCS2, HNF1B, HNMT, HOOK1, HOXA3, HOXB2, HOXB5, HR, HS3ST3A1, HSD11B1, HSD11B2, HSD17B11, HSD17B2, HSDL2, HSPA13, ICAM1, ICOS, ID3, IDH3B, IDO1, IFFO1, IFFO2, IFI16, IFI30, IFI44, IFI6, IFIH1, IFIT2, IFIT3, IFIT5, IFITM1, IFITM2, IFITM3, IFNAR2, IFNG, IFNGR1, IFT57, IGDCC4, IGF2BP2, IGFBP5, IGSF3, IGSF6, IGSF8, IGSF9, IHH, IKBIP, IKZF1, IKZF3, IL12RB1, IL13RA2, IL15, IL15RA, IL17RB, IL18R1, IL1B, IL1RN, IL21R, IL23A, IL2RA, IL2RB, IL3RA, IL5RA, IL6, IL6ST, IL7R, IMPA2, ING5, INHBA, INPP4A, INPP4B, INPP5D, IP6K2, IQSEC1, IQSEC2, IRAK3, IRF1, IRF2BP2, IRF4, IRF6, IRF9, ISG20, ITGAM, ITGAX, ITGB2, ITPKA, ITPR1, IVD, JAK1, JAK2, JAK3, JAKMIP1, JAZF1, KATNAL1, KBTBD11, KBTBD2, KCNA2, KCNAB2, KCND3, KCNJ15, KCNN3, KDELR3, KIF1C, KIF26B, KIF3A, KLF5, KLF7, KLHL12, KLHL3, KLHL36, KLK1, KLK10, KLK3, KMO, KRT7, KRTCAP3, KSR1, KYNU, LAG3, LAMC1, LAMP3, LAP3, LATS2, LAX1, LAYN, LBH, LCMT1, LCN2, LCP1, LCP2, LDB2, LDHD, LETM1, LFNG, LGALS4, LGALS8, LILRB4, LIMS1, LIPC, LIPG, LLGL2, LMAN1, LMO2, LMO4, LOXL1, LOXL2, LPCAT1, LPCAT3, LPGAT1, LPIN1, LPL, LRP8, LRPPRC, LRRC25, LRRC8A, LRRC8C, LRRK2, LRRN2, LSAMP, LSR, LTBP2, LTK, LUM, LY6E, LY96, LYN, LYPD5, LYRM7, LYST, MACF1, MACROD1, MACROD2, MADCAM1, MAGED2, MAGEH1, MAK, MALT1, MAN1A2, MAOA, MAP2K1, MAP3K12, MAP3K8, MAP7, MAPKAPK5, MARVELD2, MARVELD3, MAST2, MATCAP2, MAVS, MAZ, MBNL2, MBOAT7, MCAM, MCFD2, MCL1, MDFI, MDH2, MED9, MEI1, MEOX2, MEP1A, MEST, METRN, MFAP2, MGAT4B, MICAL3, MIEF1, MIER3, MINK1, MLKL, MLLT3, MLXIP, MMACHC, MMP10, MMP12, MMP14, MMP15, MMP28, MMP3, MMP7, MMP9, MMRN1, MMRN2, MNDA, MNX1, MOSPD2, MPDZ, MPHOSPH9, MPL, MPND, MR1, MRM1, MRPL12, MRPL14, MRPL15, MRPL21, MRPS22, MRPS25, MRPS30, MRPS5, MRPS9, MRRF, MSC, MSI2, MSL3, MSN, MT1E, MT1F, MT1G, MT1H, MT1M, MT3, MTCH2, MTDH, MTHFD2, MTMR6, MTX2, MX1, MYCBP2, MYCN, MYL5, MYO10, MYO1A, MYO1D, MYO1F, MYO5A, MZB1, NAMPT, NAPEPLD, NBEAL2, NBN, NCF2, NCKAP1L, NCKIPSD, NCOA7, NDRG2, NDST2, NDUFA10, NDUFA5, NDUFA6, NDUFAF4, NDUFB7, NDUFB8, NDUFB9, NDUFS3, NDUFV1, NEDD4L, NEURL4, NFE2, NFKB2, NFKBIZ, NGEF, NHERF4, NHSL3, NIT1, NKG7, NLRC4, NLRC5, NLRP7, NMI, NNMT, NOD2, NOL12, NOS2, NOSIP, NOX4, NPL, NR2F6, NR5A2, NRP1, NRP2, NRROS, NUAK1, NUDT9, NUS1, NXPE3, OAF, OAS2, OAZ2, OCRL, OGG1, OLFM4, OLFML2B, OPLAH, ORAI2, OSBP, OSBPL3, OSBPL8, OSM, OTOP2, OTUB2, OVOL2, OXR1, P4HTM, PACS1, PACS2, PADI2, PADI4, PAK4, PALMD, PANX1, PAPLN, PAPSS1, PAQR5, PARP14, PARP16, PARP8, PARP9, PARS2, PARVB, PCBD2, PCBP3, PCDH1, PCDH17, PCK1, PCSK6, PDCD4, PDE4B, PDE6A, PDGFRB, PDHA1, PDK1, PDK2, PDLIM7, PDPN, PDSS1, PDZK1IP1, PEAR1, PECAM1, PEX11A, PF4, PFKFB3, PFKL, PGAP3, PGF, PGM1, PGM3, PGRMC1, PHF11, PHF21A, PHF7, PHLDA1, PHLPP2, PHTF1, PI3, PIK3AP1, PIK3CG, PIM2, PIP4K2A, PITPNB, PKDCC, PKP4, PLA1A, PLAU, PLCB1, PLCD1, PLCD3, PLCE1, PLCG2, PLEK, PLEKHF1, PLEKHG1, PLEKHG3, PLEKHG6, PLEKHJ1, PLEKHO1, PLEKHS1, PLVAP, PLXNA2, PLXNB1, PLXNC1, PMEPA1, PML, PMM1, PNKD, PNOC, PNPLA4, POLK, POLR2F, POLR2H, POMT1, POU2AF1, PPARG, PPARGC1B, PPM1K, PPP1R16B, PPP1R1B, PPP2R1A, PPP2R2D, PRADC1, PRDM1, PRDX6, PREX1, PRF1, PRKAR1A, PRKCH, PRKCSH, PROC, PROK2, PSAT1, PSMB2, PSMB9, PTAFR, PTGDR, PTP4A1, PTP4A3, PTPN1, PTPN12, PTPN13, PTPN21, PTPN7, PTPRC, PTPRE, PTPRF, PTPRG, PTPRM, PVR, PWWP2B, PXMP2, PYY, QKI, QPRT, RAB11FIP1, RAB31, RAB36, RAB40B, RAB40C, RAB8B, RAC2, RAMP3, RAPGEF4, RAPGEFL1, RASGRP1, RASGRP3, RASIP1, RASSF5, RAVER2, RBMS1, RBPMS, RCBTB1, RCSD1, RECQL, REG1A, REG1B, REG3A, REG4, REL, RELT, REPS1, RETSAT, RFTN1, RFX5, RGS18, RGS5, RHBDD1, RHOBTB1, RHOH, RHOJ, RHOQ, RILPL2, RIMKLA, RIPK2, RMND5A, RNASE1, RND1, RNF115, RNF128, RNF145, RNF149, RNF213, RNF24, ROBO1, ROBO4, ROGDI, RORA, RPIA, RPL13, RPL15, RPL31, RPP14, RPP25, RPS3A, RPS6, RPS6KA2, RPS6KA6, RRAS2, RTKN, RUSC1, S100A12, S100A8, S100A9, S1PR1, S1PR4, SAA1, SACK1F, SAMD13, SAMD9L, SAMHD1, SAMSN1, SATB2, SAV1, SBNO2, SCAF4, SCAP, SCN9A, SDCCAG8, SDK1, SEC14L1, SEC24A, SEC24D, SEC63, SEH1L, SEL1L, SEL1L3, SELE, SELENBP1, SELL, SELP, SELPLG, SEMA4D, SEMA4G, SEMA5A, SEPHS2, SERINC2, SERINC5, SERPINA3, SERPINE1, SERPINI1, SETD3, SETX, SFMBT2, SFXN4, SGK2, SH2B1, SH2D3C, SH3BGRL2, SH3BP5, SH3TC1, SHD, SHROOM1, SIAE, SIGLEC5, SIRPB2, SIRPG, SIRT3, SIRT5, SLA, SLAMF1, SLAMF6, SLAMF7, SLC11A1, SLC12A4, SLC15A3, SLC16A5, SLC16A9, SLC19A3, SLC1A4, SLC22A23, SLC22A5, SLC23A2, SLC25A10, SLC25A23, SLC25A26, SLC25A36, SLC25A37, SLC25A4, SLC25A5, SLC26A2, SLC26A6, SLC27A4, SLC28A3, SLC29A1, SLC29A2, SLC2A3, SLC30A10, SLC35D2, SLC35F2, SLC35G1, SLC36A1, SLC39A5, SLC39A6, SLC41A1, SLC44A1, SLC44A3, SLC4A4, SLC67A2, SLC6A14, SLC6A20, SLC6A6, SLC7A11, SLC7A5, SLC9A1, SLC9A2, SLCO4A1, SLFN13, SLFN5, SMPDL3B, SNCAIP, SNN, SNTB2, SNX10, SNX20, SNX5, SNX7, SOCS1, SOCS3, SOD2, SORBS3, SORCS2, SP100, SP110, SPAG4, SPARCL1, SPATA2, SPATS2, SPCS3, SPG7, SPHK1, SPI1, SPIB, SPINK2, SPINK4, SPINT1, SPIRE2, SPNS2, SPON2, SPP1, SPPL2B, SPPL3, SPR, SRD5A3, SRGN, SRPX2, SSH3, SSR1, SSTR1, SSU72, ST3GAL1, ST3GAL2, ST3GAL5, ST8SIA4, STAP2, STARD10, STARD7, STARD8, STAT1, STAT2, STAT3, STEAP4, STIM2, STK38, STK4, STMN3, STOM, STRADB, STS, STX11, STX2, STX3, SUCLG2, SUDS3, SULF1, SULT1A1, SULT1A2, SWAP70, SYNE1, SYT11, SYT17, SYTL2, SYTL3, SYTL4, TACO1, TACSTD2, TAGAP, TANK, TAP2, TBC1D1, TBXAS1, TCEA3, TCF4, TCN1, TDO2, TEF, TERF2, TESC, TEX264, TG, TGM2, THBD, THBS2, THEMIS2, THG1L, THNSL1, THRB, THSD4, THY1, TIE1, TIFA, TIMP1, TIMP2, TK2, TLCD1, TLE2, TLN2, TLR1, TLR2, TLR4, TLR8, TMC4, TMC6, TMCO1, TMEM106A, TMEM127, TMEM129, TMEM141, TMEM14B, TMEM14C, TMEM154, TMEM165, TMEM168, TMEM171, TMEM177, TMEM184B, TMEM204, TMEM44, TMEM45A, TMEM59, TMEM63B, TMEM98, TMPRSS3, TMT1A, TMTC1, TNFAIP1, TNFAIP3, TNFAIP8, TNFRSF9, TNFSF13B, TNIP3, TNNC2, TOM1L1, TOP1MT, TP53I11, TP53INP1, TPK1, TPM4, TPRG1L, TPST2, TRABD2A, TRAF4, TRAFD1, TRAM1, TRAM2, TRAPPC6A, TREM1, TRERF1, TRIB2, TRIM22, TRIM5, TRPM4, TRPM6, TRPS1, TRPV2, TSC22D3, TSEN34, TSEN54, TSHR, TSHZ2, TSPAN18, TSPAN5, TSPAN9, TST, TTC19, TTC38, TTC7B, TTPA, TTR, TTYH3, TUBAL3, TUSC1, TXLNB, TXN2, TXNDC15, TYSND1, UBASH3B, UBE2E2, UBE2H, UBE2J1, UBE2L6, UBE2Q1, UBR1, UBXN4, UCK2, UCKL1, UGDH, UGGT1, UGP2, UNC13D, UNC5B, UQCC1, UQCR11, UQCRC1, UQCRH, USH1C, USO1, USP18, USP19, USP32, USP48, USP7, VAMP5, VCAN, VDR, VIL1, VIPR1, VMO1, VNN1, VNN2, VOPP1, VRK2, VSIG1, VSIG10, VSTM2A, VTI1B, VWA1, VWF, WAS, WASL, WDFY2, WDR44, WDSUB1, WDTC1, WIPF1, WNK2, WNK4, WSCD1, WTAP, XAF1, XBP1, XRN1, YBX2, ZBP1, ZBTB7A, ZBTB7C, ZC3H12A, ZDBF2, ZDHHC23, ZDHHC7, ZEB1, ZFP3, ZFP41, ZHX2, ZNF219, ZNF320, ZNF326, ZNF358, ZNF385D, ZNF395, ZNF521, ZNF57, ZNF576, ZNF600, ZNF613, ZNF618, ZNF629, ZNF696, ZNF704, ZNF789, ZNF91, ZNFX1, ZNRF3, ZSWIM3
